Paper: PMC9845989 (part 3 of 3)
Source: Rummagene, which extracts columns of genes from supplementary tables. Genes are given as human symbols even where the study used another organism, and not in the table's order.

Column: can-22-0423_supplementary_table_s8_suppst8.xlsx-SUM149_clusters-CLUSTER_1
Caption: Supplementary Table S8  Click here for additional data file
Genes (124): ARHGAP11A, TUBB4B, SNRPB2, RTRAF, CDKN3, ID3, MKI67, MT-ND3, NCAPD2, TPX2, MT-ND6, NDUFS5, PSMB1, MYL6, ID1, TPI1, PRDX1, MT-CO1, MT-CO3, HMMR, UBE2C, CDCA8, SSR4, NACA, PSMB6, UBE2S, MRPL40, CCNB1, PSMB3, SAP18, CENPA, EIF3K, H3-3A, ASPM, COX7B, ATP5F1C, CCNA2, LGALS3, EREG, H2AX, SRP14, CDCA3, MAP1LC3B, CD63, COX4I1, THBS1, MT2A, SF3B6, CCND1, NDUFA8, ANPEP, CDC20, CENPF, AURKA, CCNF, CYBA, PRC1, ARPC3, PSMA4, SMC4, MT-ND1, CLTA, MT-ATP6, AMIGO2, COXFA4, MGST1, FKBP3, TXNDC17, GSTO1, MT-CO2, ATP6V1G1, GTSE1, CKS2, NME1, MYL12B, MYL12A, SSBP1, ID2, MT-ND4, UBB, SSB, ARL6IP1, HP1BP3, COX5B, HMGN2, KRT7, NDUFC2, DEPDC1, CACYBP, MT-CYB, PHF19, ATP6V0E1, NDUFB11, CEP55, CDKN2D, ATP5MC3, SACK1D, CENPE, C1QBP, FAU, HSD17B10, IER3, LDHB, PLK1, MT-ND2, SAPCD2, S100A6, TOP2A, PIF1, KPNA2, NPM1, TXN, HMGB2, KRT81, NDUFAB1, POMP, COX5A, CKAP2, MRPL13, EBNA1BP2, BTF3, MT1E, COX6C, FOXM1

Column: can-22-0423_supplementary_table_s8_suppst8.xlsx-SUM149_clusters-CLUSTER_2
Caption: Supplementary Table S8  Click here for additional data file
Genes (244): GLRX3, FAM162A, PDIA6, PSMD6, MT-ND5, CFL1, UCHL3, EIF4A1, SSBP1, FH, U2AF1, PSMB2, PCLAF, CYC1, CNIH4, CALM2, DNAJB11, UBE2T, S100A2, MT-CO1, TXNDC17, NUDC, KRT8, PRDX5, COX4I1, CSNK2B, HSP90AA1, UBB, BRI3, SLC25A3, PSMA1, UFD1, CISD1, TUBA1B, NDUFS3, MT-ND4, NDUFC2, PSMB7, GADD45GIP1, ARPC3, ATP5MC3, PHB1, SPCS2, PPIB, EXOSC8, RBM8A, PSMB1, SRP14, PTTG1, HAUS1, NPM1, NDUFV2, FAU, PTMA, PDIA3, PCNA, PSMB6, NQO1, AIMP1, PRDX6, VDAC3, CYBA, MRPL47, TIMP1, CHCHD2, ARPC5, EIF3I, PFN1, MT-ND1, FRG1, EIF3K, MT-CO3, KRT81, TMEM205, YWHAB, CDKN3, SNRPB2, EMG1, RANBP1, MRPL40, VPS29, NDUFAB1, GMNN, NIT2, PSMB3, JPT1, SNRPD1, SNRPA1, PSMD8, CALM1, UBE2L3, UBE2C, EIF5A, RNASEH2A, NDUFB4, SLC25A5, SRSF7, PSMA4, PSMA7, COMT, H2AZ1, KRT7, NAA20, FTL, MT-CYB, TXNL1, COPS6, CACYBP, ATP5PO, PRDX4, TPM2, HMGB1, SNRPB, SNRPD2, ADRM1, EIF3M, SNRPF, S100A10, PSMA5, HNRNPDL, RPL22L1, NDUFS5, UBE2V2, HPRT1, COX5A, MGST1, TUBA4A, ACTB, TIMM10, ATP5F1C, LDHB, ANXA3, POMP, SLIRP, LDHA, ATP5IF1, MRPL16, TXN, SUB1, ATP5F1B, FABP5, VDAC2, PPP1CA, PRDX1, NUDT5, MYL12B, C1QBP, EIF6, GSTO1, HSPE1, SF3B6, HSD17B10, ILF2, NME1, CYCS, MRPL32, MRPL21, MT-ND2, CLDN7, STMN1, CBR1, DUT, S100A11, TRMT6, COPE, MRPL13, NDUFA12, CTSC, CDC20, EMC7, PSME2, PSMB5, RTRAF, MGP, CLSPN, TALDO1, EIF5, MANF, TPRKB, RAN, PRDX2, NDUFB11, SRSF3, PARK7, NOL7, EBP, ERH, ENO1, CKS2, NAE1, TPI1, HMGB3, ANXA2, SSB, ATP5PD, BANF1, SNRPD3, KRT18, CD63, SKP1, SLC25A4, PCMT1, SUCLG1, PSMC3, CLIC1, UBA52, PSMG1, MT-ATP6, MYL12A, ETFB, RFC4, FTH1, PFDN2, MT-CO2, HPF1, H3-3A, RRP7A, PSMG2, RPS29, EPCAM, REXO2, CCT2, ATP5PB, PSMA3, PRMT1, CCT6A, MT-ND3, NDUFA8, CDC123, SAP18, SNU13, FKBP3, PSMD14, MDH2, GSTP1, EBNA1BP2, SBDS, LCN2, BTF3, H3-3B, TUBB4B, MYL6, MRPL51, GLRX2

Column: can-22-0423_supplementary_table_s8_suppst8.xlsx-SUM149PR_clusters-CLUSTER_0
Caption: Supplementary Table S8  Click here for additional data file
Genes (73): AKR1B1, KRT18, SERPINE2, DEK, ASPM, LAMA3, DSP, LAGE3, DKK1, JUN, LCN2, PLK1, CDCA3, VIM, CCNB1, BIRC5, KRT6A, TUBB, SFRP1, CXCL1, CD55, SYNCRIP, FOS, HMMR, S100P, CAPG, EEF1A2, KPNA2, S100A14, PSCA, CAMK2N1, TPX2, TSC22D1, PERP, CCDC85B, FXYD3, LGALS3, COX7A2, UBE2S, NUSAP1, RPS12, ID3, S100A6, HMGN3, AURKA, CENPF, AURKB, SSR3, H4C3, RAMP1, EFEMP1, EEF1A1, FGFBP1, TOP2A, S100A2, ANXA1, HMGB2, UBE2C, KRT6B, MKI67, KRT7, CKS2, KRT19, CCN1, NUCKS1, TMSB4X, GTSE1, DUSP23, KRT5, TYMS, GPRC5A, BHLHE41, S100A10

Column: can-22-0423_supplementary_table_s8_suppst8.xlsx-SUM149PR_clusters-CLUSTER_1
Caption: Supplementary Table S8  Click here for additional data file
Genes (63): ASPM, NUF2, CDCA8, AURKA, AKR1B1, ARL6IP1, CKS1B, KIF23, ID3, PLK1, NUSAP1, CCN1, PIF1, CCNA2, HSPA1A, FTH1, CCND1, TUBB4B, CALM2, UBE2S, DYNLL1, CENPA, HMGB2, CDCA3, PRR11, PTTG1, CENPE, TOP2A, CENPF, TUBA1C, BIRC5, DLGAP5, ID1, KIF14, HSPA8, MKI67, SMC4, JPT1, HMMR, TPX2, CKAP2, GTSE1, CDC20, CDC25B, AURKB, CAMK2N1, CDKN3, PRC1, HMGB3, TACC3, CKS2, SACK1D, H1-10, CEP55, CCNB1, KPNA2, UBE2C, KNSTRN, NDC80, UBALD2, KIF2C, SAT1, CDK1

Column: can-22-0423_supplementary_table_s8_suppst8.xlsx-SUM149PR_clusters-CLUSTER_2
Caption: Supplementary Table S8  Click here for additional data file
Genes (41): PLK1, H1-5, SACK1D, PRC1, PSCA, HMGB2, TOP2A, KRT6A, UBE2T, HSPA8, KRT19, CDK1, S100P, HMMR, HSPA1A, TUBB4B, AKAP12, IER3, ASPM, CKS2, H4C3, TPX2, CDCA3, UBE2C, AURKB, CALM2, NCAPG, MKI67, ARL6IP1, KPNA2, AURKA, GTSE1, CKAP2, SPINK6, INHBA, TSC22D1, CENPF, TUBA1C, NUSAP1, KIF23, RRM2

Column: can-22-0423_supplementary_table_s8_suppst8.xlsx-SUM149PR_clusters-CLUSTER_3
Caption: Supplementary Table S8  Click here for additional data file
Genes (15): FAM111A, TSC22D1, KRT19, CYP1B1, H4C3, PTTG1, SAT1, H1-5, PCNA, AKAP12, CDC20, RPL22L1, S100P, ATAD2, CCNB1

Column: can-22-0423_supplementary_table_s8_suppst8.xlsx-SUM149PR_clusters-CLUSTER_4
Caption: Supplementary Table S8  Click here for additional data file
Genes (53): LGALS1, TXNL4A, CHCHD2, FBXO2, EEF1A2, ATP6V1F, EEF1A1, DFFA, ADIRF, FN1, MT1E, CYP1B1, HTRA1, PARP1, LCN2, PID1, RBM28, SERBP1, AKAP12, ID3, RPL29, MT2A, KRT5, RPL22L1, SRM, NUDC, HMGA1, SERINC2, TPT1, NPC2, SEC61G, RRAD, AKR1B1, ENAH, KRT19, DCBLD2, MT1X, SSBP1, SNCG, IL18, IER3, SLPI, INHBA, COX7A2, SPINK6, GDPD3, SLC25A6, VIM, AREG, IFITM2, TIMP1, JUN, KRT6B

Column: can-22-0423_supplementary_table_s8_suppst8.xlsx-SUM149PR_clusters-CLUSTER_5
Caption: Supplementary Table S8  Click here for additional data file
Genes (181): FXYD3, MAGED2, DCN, TGM2, TGFB2, ANPEP, LSR, PF4, SFRP1, CPM, CCN1, SPINK6, C1orf21, PTGES, FN1, NNMT, SH3BGRL3, ODC1, HIPK2, RPL22L1, IER3, LAGE3, S100P, DKK1, BGN, SLPI, UCHL3, SERPINB5, HMGA1, JUP, LRRFIP1, ATP5MC2, CAMK2N1, TWIST1, RHOF, CXCL1, LAMB3, HTRA1, COX7A2, DSP, RAB25, CCND1, LGALS3, CDA, CYSRT1, C19orf33, VARS2, TPM2, CDH3, RAMP1, KRT8, LAD1, AP2M1, AP1M2, ARRDC1, GPRC5A, SCD, STARD10, MXD4, FBXO2, PLOD2, TFPI2, WFDC2, DMKN, CXCL2, SH2D3A, TXNRD1, EGFR, CXCL3, ESRP1, MPRIP, SQSTM1, PTPRN, FTH1, TUBA4A, SELENOM, PMEPA1, KRT6A, CD55, ADM, BEX3, KRT7, S100A6, PERP, MDK, CCNA1, HIF1A, COMT, FBXO32, LAMA3, FGFBP1, PLEK2, SOD2, UBB, MAL2, KRT5, MRPS15, FERMT2, FERMT1, UPP1, IGFBP4, ALPP, TMEM54, KRTCAP3, MT2A, ITGA6, CCN2, ANXA3, GJB3, VGF, ARHGAP29, PKP3, KRT18, RAB13, TLN1, ARPC5, PEG10, ID3, SH3KBP1, MSRB2, PLPP2, ID1, PI3, PSCA, TGFBI, CTSC, MME, TACSTD2, SLC25A39, EMP3, CLTB, SFN, FTL, MYL9, IGFBP6, MAP7, KRT19, INHBA, SAT1, GAMT, LCN2, LAMC2, CLDN7, MYL6, FOXO1, PID1, S100A10, VIM, SPINT2, S100A2, ANXA1, CDH2, TMEM238, EPCAM, CALU, CYP1B1, AKR1B1, EEF1A2, GNG11, DUSP4, S100A16, SNAPC1, TPM4, EFEMP1, KRT6B, PHLDA2, CYBA, KRT81, ATP2B1, DUSP23, CAPG, IKBIP, RHOD, RBMS1, TPM1, BASP1, CEBPD, S100A14, FOSL1, TNFAIP6, CD9

Column: can-22-0423_supplementary_table_s8_suppst8.xlsx-INT_SUM149_SUM149PR_clusters-CLUSTER_0
Caption: Supplementary Table S8  Click here for additional data file
Genes (19): FTH1, CKS2, TOP2A, UBE2S, AURKA, MKI67, CENPF, AURKB, SAT1, H4C3, UBE2C, KPNA2, PLK1, NUSAP1, CDK1, CYP1B1, TUBA1C, TUBB, TPX2

Column: can-22-0423_supplementary_table_s8_suppst8.xlsx-INT_SUM149_SUM149PR_clusters-CLUSTER_1
Caption: Supplementary Table S8  Click here for additional data file
Genes (43): S100A14, RRM2, AURKB, SACK1D, VIM, AURKA, S100A2, FAM111A, UBE2T, TUBB, CKAP2, DNAJA1, UQCC3, KPNA2, CKS2, KRT6A, CALM2, HSPA1A, GTSE1, TUBA1C, HMMR, S100P, KRT6B, HMGB2, FXYD3, PLK1, TOP2A, TPX2, CDCA3, LAMA3, MKI67, H2AX, CDK1, NUSAP1, KRT19, H4C3, PRC1, CCDC85B, UBE2S, GPRC5A, CENPF, ASPM, UBE2C

Column: can-22-0423_supplementary_table_s8_suppst8.xlsx-INT_SUM149_SUM149PR_clusters-CLUSTER2
Caption: Supplementary Table S8  Click here for additional data file
Genes (20): FOS, EEF1A1, HMGA1, KRT19, RPL22L1, AURKA, TIMP1, VIM, KRT6A, CYP1B1, DDIT4, UBE2C, S100A14, STOML2, AKAP12, KPNA2, CCDC85B, ADIRF, TOP2A, LCN2

Column: can-22-0423_supplementary_table_s8_suppst8.xlsx-INT_SUM149_SUM149PR_clusters-CLUSTER_3
Caption: Supplementary Table S8  Click here for additional data file
Genes (19): SEC61G, VIM, EGFR, SPINK6, KRT19, ATP6V1F, MT2A, KRT6A, KRT5, SLPI, MT1E, HMGA1, DCBLD2, LCN2, AREG, KRT6B, MT1X, EEF1A1, IER3

Column: can-22-0423_supplementary_table_s8_suppst8.xlsx-INT_SUM149_SUM149PR_clusters-CLUSTER_4
Caption: Supplementary Table S8  Click here for additional data file
Genes (103): EGFR, KRTCAP3, KRT5, PHLDA2, GPRC5A, TACSTD2, EPCAM, INHBA, SLC25A4, IER3, ITGA6, RHOF, AP1M2, CAPG, CAMK2N1, PMEPA1, ANXA1, FOSL1, TMEM54, BGN, CYBA, SFN, SERPINB5, KRT81, KRT18, TUBA4A, SAT1, CD9, S100A2, SELENOM, SQSTM1, LSR, ODC1, DMKN, LRRFIP1, PI3, ESRP1, PERP, TGFBI, KRT8, RHOD, C19orf33, LCN2, CTSB, BEX3, VIM, ATP5MC2, FTH1, UPP1, SFRP1, GJB3, SPINT2, CLDN7, S100A6, FERMT1, PID1, MPRIP, S100A16, ARRDC1, FTL, JUP, CTSC, SH2D3A, SCD, MT2A, MDK, CD55, ANXA3, RAB25, RAB13, ID1, SLC25A39, S100A10, ARHGAP29, FN1, CDA, HMGA1, LAD1, DCN, S100P, PLEK2, FXYD3, KRT6B, HIF1A, KRT6A, COMT, KRT19, CLTB, EMP3, UCHL3, CCND1, FBXO2, ID3, CYP1B1, MRPS15, LAMC2, FOXO1, MAL2, LAMA3, S100A14, FBXO32, MXD4, LAMB3

Column: can-22-0423_supplementary_table_s8_suppst8.xlsx-INT_SUM149_SUM149PR_clusters-CLUSTER_5
Caption: Supplementary Table S8  Click here for additional data file
Genes (22): EPRS1, PHLDA2, CD55, VIM, LAGE3, CCDC85B, ALPP, S100P, MKI67, GUK1, HSPA8, GPRC5A, FOS, RPS12, SFRP1, DUSP23, KRT5, FTL, KRT6A, ASPM, CCN1, KRT19

Column: can-22-0423_supplementary_table_s8_suppst8.xlsx-INT_SUM149_SUM149PR_clusters-CLUSTER_7
Caption: Supplementary Table S8  Click here for additional data file
Genes (158): PSMB1, VKORC1, FTL, RPL7A, ATP6V0D1, CDC20, STC2, UBE2T, CAP1, TUBB4B, VAPB, CALR, ENDOG, WTAP, MT-CO3, ADM, LSM2, PCLAF, GAPDH, HMGB1, PRMT1, ATP5MJ, NDUFS2, EIF5, STX3, GOLGA4, SLC43A3, ACTG1, RTN3, ATP6V1E1, HTRA1, PMAIP1, PCNA, MRPL57, ANKRD11, SLC3A2, FBXO32, SSBP1, EFNA1, TUBA1B, ATF3, ZC3H12A, CTSC, NASP, MRPL12, LDHA, PAFAH1B3, H2AC6, ECI2, APRT, PTMA, FKBP3, DTYMK, OSER1, HLA-E, CCT5, VMP1, TMBIM1, RSF1, HSPA8, WFDC2, CEBPG, COPS8, NDUFA1, ACTN1, FOSB, TUBB, H4C3, HSP90AA1, PSMG4, LURAP1L, MGMT, HSPD1, EIF1, GGNBP2, NUCLEOLIN, PPP1R15A, SLC25A36, SAT2, NAA10, TFG, PHPT1, GCSH, MRPL49, SUPT16H, GLUL, INHBA, NEU1, ANKRD10, GADD45A, ZFAND5, RIOK3, RNF114, ATP5MC1, PSMB5, GSTP1, CCNB1IP1, SIRT7, ELF3, PYCR1, ARRDC3, KRT7, ATP6V0E1, RPA3, MSMO1, DERL2, SIVA1, ACTB, EIF3K, BIRC3, UPF3B, CCNL1, SAR1A, SMC1A, MT2A, NUPR1, NDUFV2, RND3, LSM7, H2AZ1, BTG1, VIM, PDRG1, RAB5A, AKIRIN1, MRPL16, AURKA, ZFP36L1, FOS, FTH1, ATOX1, SQSTM1, SNRPD3, MT-ND3, RBM39, CDC42SE1, SZRD1, SELENOS, HPF1, YTHDC1, KRT19, VAMP2, ASPM, CYBA, CENPF, IMPDH2, CCT3, NIT2, ARPP19, DVL2, ARID4B, PRKDC, WSB1, RRM2, PTP4A1, MAP1LC3B, ENO1, MIMS1

Column: can-22-0423_supplementary_table_s8_suppst8.xlsx-INT_FCIBC02_FCIBC02PR_clusters-CLUSTER_0
Caption: Supplementary Table S8  Click here for additional data file
Genes (45): RPA3, FAM111B, UBE2S, GMNN, CHAF1A, TYMS, MCM3, EMP2, RMI2, E2F1, DUT, CCNB1, GGCT, PCNA, PCLAF, DSCC1, TK1, H2AZ1, ASF1B, CLSPN, RFC2, MCM4, SIVA1, SMC2, ZWINT, H4C3, CDT1, CDKN3, DNMT1, CARHSP1, FEN1, GINS2, MCM10, RNASEH2A, MCM5, UBE2T, DNAJC9, RFC4, RRM2, ATAD2, CDC20, BRCA2, HELLS, MCM7, PTTG1

Column: can-22-0423_supplementary_table_s8_suppst8.xlsx-INT_FCIBC02_FCIBC02PR_clusters-CLUSTER_1
Caption: Supplementary Table S8  Click here for additional data file
Genes (93): CENPW, ANP32E, DEK, CCNB1, CKS1B, MAL2, RARRES1, ATAD2, PRC1, CCNA2, ZWINT, MYBL2, HMMR, RAD23A, MT2A, TOMM40, ASPM, TMEM160, RHEB, CDKN2D, H2AZ2, CEBPD, CENPF, KRT19, CCN2, KRT81, CCDC34, TOP2A, CDKN3, NUDT1, TUBB4B, PHF19, HMGB2, RRM2, RPA3, PLK1, PCLAF, UBE2C, CLSPN, ANLN, ARL6IP1, MGP, AURKA, DTYMK, UBE2T, CEP55, SMC4, PGP, HMGN2, BCL2L12, RNASEH2A, MAD2L1, RANBP1, KPNA2, FOS, PKMYT1, TK1, TPX2, NDC80, RPL39L, BIRC5, H2AZ1, LSM5, CENPM, MKI67, HNRNPAB, LSM3, CDK1, DUT, NUF2, NUSAP1, CKS2, HMGB1, ASF1B, TYMS, UBE2S, DDX39A, CENPE, CCNB2, SMC2, KIF20B, CDC20, PTTG1, NUCKS1, H4C3, UQCC3, STMN1, LSM4, KIF5B, JPT1, ID1, SIVA1, CENPA

Column: can-22-0423_supplementary_table_s8_suppst8.xlsx-INT_FCIBC02_FCIBC02PR_clusters-CLUSTER_2
Caption: Supplementary Table S8  Click here for additional data file
Genes (180): CCT4, MGST3, PUF60, NOP58, SRSF7, MRPL13, PSMB5, B2M, NAPRT, CFL1, CD59, PTGES3, PSMC4, RPS28, DDX39A, GTPBP4, ACTG1, SRI, DYNC1I2, U2AF1, ENO1, HSPA8, HNRNPF, HNRNPK, PCMT1, ANXA5, RSL1D1, HNRNPA3, AHSA1, MORF4L2, IMPDH2, ANP32A, HSPA2, TUBB4B, RPL41, TMEM59, DAD1, HNRNPM, PSMA5, PSMD11, NUDC, EIF6, PSMD2, RAN, MRPL3, HSP90B1, BCLAF1, NQO1, RPL12, FTL, PSMD8, ATP5F1C, TMCO1, PRDX2, PRDX1, HNRNPA2B1, CLDN7, MT-CO2, FDPS, PRMT1, SFN, CALM2, SPCS2, PPDPF, MAGOH, TXN, PSMB6, MYL6, RBM8A, CCT2, ATP5F1B, ACTL6A, SRSF3, STMN1, PPP1R14B, PPIA, PPIB, HSPD1, TALDO1, DCAF13, GNL3, IFITM3, DNAJA1, PSMB3, CACYBP, PSMD13, DKC1, ANXA1, ECH1, PSMB1, NASP, PHGDH, CCT7, HNRNPR, NIT2, PSMB7, UBC, DDX5, AZGP1, MMP7, VCP, EPRS1, KPNA2, UBE2S, TMSB10, ARF4, MDH1, ATP1B3, PSMA1, SNRPD3, PDIA3, NDUFS2, JUN, EIF3I, TUBA1A, LDHB, SKP1, MYL12B, CCT6A, MCM7, GSTM3, PDHA1, SF3B1, THRAP3, SSB, HSP90AA1, ALDOA, PGK1, LTF, EIF3D, TMBIM6, DSP, HSP90AB1, LDHA, TECR, ILF2, MGST1, ANXA2, LAPTM4A, PPA1, NUCLEOLIN, LGALS3BP, PSMA4, NPM1, PKM, COPB2, SSBP1, CD63, HLA-C, RPS12, GSTO1, MYL12A, SLC3A2, HSPA9, EIF4A3, IER2, UBB, PSMD4, EPCAM, COPE, CD9, CCT3, SERF2, HLA-A, HSPA5, EIF4A1, PSMC3, CCT5, PDIA6, CCT8, NME1, CALR, PSMA3, HNRNPU, DDOST, XRCC6, PSMC1, KRT19, TACSTD2, PSMB2

Column: can-22-0423_supplementary_table_s8_suppst8.xlsx-INT_FCIBC02_FCIBC02PR_clusters-CLUSTER_3
Caption: Supplementary Table S8  Click here for additional data file
Genes (65): HSPB1, NUSAP1, ATAD2, HSPD1, FEN1, HSP90AA1, CDT1, PSMB1, PRDX1, PRMT1, ATF4, CDK1, HNRNPK, UBE2C, PCNA, ANLN, ASF1B, DCAF13, PSMA4, SLIRP, HELLS, TOP2A, GAL, TRIR, BUB3, NMU, EIF3I, LGALS1, PSMD8, SKP1, ENO1, EPCAM, CARHSP1, PSMB3, RGS5, HMGN2, PSMB2, POMP, HSPA2, HSP90AB1, MGP, KPNA2, ILF2, EBNA1BP2, CALM2, DUT, ASPM, RRM2, CDC20, PCLAF, PTMS, TUBA1B, E2F1, MKI67, PFDN2, HMGB1, CKS2, UBB, MRPL3, H4C3, PSMB6, LDHA, TPX2, PTTG1, HNRNPA2B1

Column: can-22-0423_supplementary_table_s8_suppst8.xlsx-INT_FCIBC02_FCIBC02PR_clusters-CLUSTER_4
Caption: Supplementary Table S8  Click here for additional data file
Genes (102): HMG20B, SGO2, RNASEH2A, CENPF, MT2A, NUCKS1, CDKN2D, SMC2, KPNA2, KIFC1, JPT1, HMGN2, DDX39A, CDCA3, TUBA1C, PHF19, UBE2S, HMMR, ANLN, CENPE, KNSTRN, BIRC5, UBE2T, EMC9, SMC4, TMPO, KIF20B, CDC25B, CDKN3, PTTG1, PIF1, DLGAP5, SPC25, PSRC1, DBF4, CKAP2L, CRABP2, SAPCD2, TYMS, SAP30, NDC80, PCLAF, HSPA2, TOP2A, CLDN3, NUSAP1, CDK1, CENPW, NEK2, CDCA2, KIF23, GPSM2, STMN1, AURKA, BTG1, BCL2L12, HMGB1, CDCA8, DTYMK, MXD3, F12, BUB3, H2AZ1, UBE2C, CCDC34, DUT, CBR3, CCNB1, CKS1B, KIF22, PLK1, NUDT1, CDC20, CKAP2, ASPM, CCNA2, CITED2, TPX2, KIF14, MKI67, DEPDC1, KIF5B, KIF20A, CKS2, ARL6IP1, SGO1, NUF2, TUBB4B, CENPA, SACK1D, AURKB, TUBB, CCNB2, CDC42EP1, FBXO32, ANP32E, CALM2, PRC1, RAD21, CEP55, GTSE1, HMGB2

Column: can-22-0423_supplementary_table_s8_suppst8.xlsx-INT_FCIBC02_FCIBC02PR_clusters-CLUSTER_5
Caption: Supplementary Table S8  Click here for additional data file
Genes (56): NDUFB11, CRYAB, TKT, VAMP8, TM7SF2, MGP, SMS, MAL2, UBE2C, ACSL3, BTG1, TMSB4X, SLC25A6, YWHAE, NTRK2, ECH1, PRDX4, MAP1B, PTP4A2, ARHGDIB, APOC1, HSPB1, NENF, CENPF, TAGLN2, SAT1, DDRGK1, CD59, MT-ND3, MT-CYB, SAA1, RNASEH2A, GAS1, MDH1, APOE, PLP2, DHCR7, SRM, FTL, VIM, ID2, DSTN, ELF5, RPL26, RGS5, S100A11, MT-ATP6, CYP1B1, KRT16, ANXA1, MSX1, GNG11, MT-CO2, KRT18, LTF, RARRES1

Column: can-22-0423_supplementary_table_s8_suppst8.xlsx-INT_FCIBC02_FCIBC02PR_clusters-CLUSTER_6
Caption: Supplementary Table S8  Click here for additional data file
Genes (185): JPT1, NDC80, E2F1, NPM1, DKC1, CCNA2, ASPM, HSP90AA1, PGRMC1, HSPH1, KIF20B, MCM5, HSP90B1, DLGAP5, NOP58, EIF3A, HSPA8, HSP90AB1, CDKN3, CCND1, MYL12A, EZR, PPIH, DDX39A, PRDX1, HNRNPK, DBF4, HNRNPA3, MT2A, PRC1, MEX3A, AARD, CEP55, HMGN2, CITED4, HMGB1, GTPBP4, CENPA, CENPW, DDX21, CDC20, ANLN, SYNCRIP, HNRNPM, ANP32E, SAP30, KNSTRN, KIF20A, PLK1, SSB, CCNB2, DYNLL1, ISOC2, STIP1, TUBB4B, SAPCD2, EIF4G2, UBE2V2, JUND, AKIRIN2, CARHSP1, CYCS, RSL1D1, RAD21, AURKA, ANKRD11, HSPD1, LBR, DEPP1, CKS1B, PRMT1, NUCLEOLIN, CENPE, RPS12, PRR11, SSBP1, UBE2S, RAN, LDHA, NUDC, CKAP5, TOP2A, ARF1, BIRC5, S100A16, SGO2, BZW1, G3BP1, H4C3, ZFP36L1, FSCN1, CALR, DNAJA1, ID4, GTSE1, NEK2, DEPDC1, ECT2, CLIC1, CKS2, CALM3, NUF2, UBE2D3, MKI67, GSPT1, SKA2, SOX4, KIF2C, H2AZ1, PHF19, PTMA, CALM2, RBM8A, FOS, PTGES3, HDGF, ACTG1, USP14, LMNB1, CRABP2, ILF2, TPX2, HMMR, FTH1, CEBPD, HNRNPR, CENPF, SMC4, ARL6IP1, NIFK, SON, GLI4, CKAP2, STMN1, NUDT1, BUB1, KIF23, SRSF7, MRTO4, CCT2, KIF5B, PNO1, CNBP, HNRNPH3, PSMA4, NMU, POLE3, MESP1, TXNDC12, H1-0, CCT6A, PSMD7, HNRNPU, GAR1, WDR43, KIF14, SFPQ, CACYBP, U2AF1, DDX5, GPSM2, HMG20B, CCNB1, GIPC1, CBX1, NUSAP1, KIF4A, CDCA8, HMGB3, TUBA1C, KDELR1, NUCKS1, EPCAM, HNRNPA2B1, HMGB2, ANP32A, SET, PTTG1, JUNB, DSP, CCT5, CNIH4, SINHCAF, TOP1, MAD2L1

Column: can-22-0423_supplementary_table_s8_suppst8.xlsx-INT_FCIBC02_FCIBC02PR_clusters-CLUSTER_8
Caption: Supplementary Table S8  Click here for additional data file
Genes (144): CDC20, DYNLL1, METRN, CHMP4C, MMP7, PMAIP1, SCNM1, NTRK2, PCLAF, IK, DCAF13, CARS1, CLDN4, AKIRIN2, H3-3A, C8orf33, RBM42, COX19, HLA-A, CKS2, NME4, SLU7, HSPA9, KHDRBS3, NUSAP1, RNF114, DBI, ZFAND1, HNRNPD, PTMA, S100A1, HM13, PSMD3, TOP2A, HEBP2, PBX1, PFDN2, H1-0, ELF3, LY6E, RRM2, MT-ND4, LTF, HSPH1, PHGDH, NDUFS5, LGALS1, ASNS, N4BP2L2, MT-ATP6, AURKA, ZFAND2A, GSTP1, STMN1, MKI67, EIF6, TRIB3, H2AZ2, EIF5, SERF2, CENPF, BOLA3, UPF3B, PTTG1, PPP1R15A, EFNA1, EXOSC5, BUD31, SQSTM1, CALCB, RND3, EMP1, WDR74, MYBL2, SERTAD1, GORASP2, SAT2, S100P, SBSN, H4C3, H2AC6, HMMR, NSUN5, TMSB10, RP9, NFYC, H2BC12, HSPB1, TIMM44, MED10, IFRD1, GATB, ANXA1, TUBA1B, CENPA, CHD2, HMGB1, ATF4, TPX2, TMED9, BIRC5, TMEM160, DDIT3, TAF7, SLC3A2, FBXO32, PSMD4, GCSH, CEP55, ARF4, HSPA5, MTHFD2, SLC1A5, BEX2, UBE2S, TYMP, NUPR1, ZNF593, TNFRSF12A, NUDT1, RPA3, EIF2S2, MZT2A, NUCKS1, SDCBP, EIF1, AKAP8L, TSSC4, COPS3, VPS72, MT-CO2, APRT, HSPA2, MED8, TAX1BP1, CCDC34, CDKN3, KRT6B, RGS5, UBC, OPTN, PSAT1, PSMC4, CRABP2

Column: can-22-0423_supplementary_table_s8_suppst8.xlsx-INT_FCIBC02_FCIBC02PR_clusters-CLUSTER_9
Caption: Supplementary Table S8  Click here for additional data file
Genes (78): PSMB9, WARS1, IFIT2, APOL6, TERF1, SAA1, CITED2, FXYD3, LGALS3, ZC3HAV1, IFI27, KRT16, LCN2, CCL5, PDP1, PLAAT4, PSME2, ELF3, LY6E, SPATS2L, TYMP, ODC1, HERC5, IRF7, MGP, SDC4, CEBPB, ISG15, CXCL1, HEBP2, DDX60, IFIT3, SQOR, MT2A, RIGI, PARP14, IFIH1, HLA-C, XBP1, KLF4, OASL, IRF1, TNFSF10, GRB10, B2M, S100A11, SLPI, RTP4, TINAGL1, HLA-A, RARRES1, NT5DC2, MX1, IFIT1, PSME1, BST2, STAT1, CIMAP1B, IFI44, SPAG9, PLSCR1, COXFA4L3, JUNB, IFI6, PPM1K, SAMD9, KRT14, NFKBIA, ISG20, HLA-B, PLAUR, NUPR1, CMPK2, MAL2, PMAIP1, EIF2AK2, IFITM3, FGF2

Column: can-22-0423_supplementary_table_s3_suppst3.xlsx-SUM149PR_not_parental-Canonical_Hugo_Symbol
Caption: Supplementary Table S3  Click here for additional data file
Genes (120): TUBA1B, ABITRAM, POTEC, SLX4, QRICH2, SAMD8, NKX1-2, PGA5, POMT1, BTN3A1, THRA, RNF144B, ITGAL, DGKD, AHNAK2, QTRT1, MS4A10, FYB2, VWA5B1, NEXMIF, GOLGA6C, PAPPA, SOX3, DSCAM, EEF2KMT, REXO1, PKHD1L1, GDAP1L1, C11orf16, TRANK1, ACBD3, CACNA1I, CMC1, NUTM2B, LMTK2, TYK2, ZC3H11D, SLFN12L, AMOT, COX7B2, DDX3X, PSG8, CHRNA6, HDAC8, TMCC2, PCDHB3, KRTAP10-6, ANO7, GCDH, HDAC10, ABCG2, MRPS22, FAM135B, OBSCN, CHN2, ITPR3, JMJD8, PLA2R1, CEP192, OR5C1, TPTE2, NME4, CYP2A6, CCNDBP1, H2BC12, OR9G4, SPHKAP, RERE, ADA, TDRD12, ERBB3, NPIPB6, BSN, CD82, DNASE1L3, OTOG, ADH6, SH3BP4, ATP6V1F, ARID2, USP43, ZIM2, TGM3, ZFP41, ERMP1, ACAP3, SBSPON, FLRT2, SMG6, GPR85, ERBIN, H3C4, PDE1A, RELN, IL9R, ZNF497, FBXO42, LARP7, ZNF679, MYSM1, PKD1, ATXN1, AP3B1, APMAP, SLITRK3, BMP8A, TPBGL, FBN3, PCDHA1, VRK3, OR5D13, DDX20, KRT84, SH3GL3, BMP2, GYPB, DNAH9, TRAPPC8, SLC35G5, ITGA1

Column: can-22-0423_supplementary_table_s3_suppst3.xlsx-SUM149PR_not_parental-BestEffect_Hugo_Symbol
Caption: Supplementary Table S3  Click here for additional data file
Genes (141): FLRT2, DST, ZFP41, ACAN, SH3BP4, NKX1-2, TGM3, CYP2A6, PKD1, CHRNA6, CDH23, H2AC7, COPZ2, PCDHB3, PRIM2, LARP7, RNF144B, QTRT1, NME4, AP3B1, PCDHA8, ZNF497, SLFN12L, LAPTM4B, TUBA1B, NR1D1, LENG8, MUC4, PSG8, ATXN1, GYPB, OTOG, CD82, VWA5B1, NPIPB6, FAM135B, IMPG1, TPBGL, APMAP, TPTE2, PTPRQ, GDAP1L1, TDRD12, C11orf16, CCNDBP1, GOLGA6C, NEXMIF, SOX3, CACNA1I, SLITRK3, PGA5, AGTPBP1, GCDH, ARID2, PDE1A, FBXO42, H2BC12, DSCAM, OBSCN, SMG6, TYK2, OSGEP, BTN3A1, AHNAK2, ACBD3, SLC35G5, POTEC, HDAC10, SBSPON, AMOT, CEP192, CYP4F2, SH3GL3, THRA, PLA2R1, ABITRAM, RP1L1, ITGAL, LMTK2, DNASE1L3, TRANK1, ATP6V1F, ITPRID1, QRICH2, RERE, SLC26A8, DNAH9, CMC1, MICA, ZNF679, RIC1, PRR23A, USP43, OR5C1, NUTM2B, ZC3H11D, DDX3X, BMP2, DDX20, KRT84, ADA, HDAC8, PKHD1L1, FYB2, VRK3, POMT1, MYSM1, RELN, SAMD8, GPR85, GOLGA6L2, CHN2, ITGA1, ENPP7, SLX4, MS4A10, FBN3, ANO7, KRTAP10-6, CROCC, TMCC2, RAB44, REXO1, BSN, SPHKAP, TRAPPC8, STUB1, BMP8A, ACAP3, ABCG2, ZIM2, DGKD, ERBB3, EEF2KMT, OR5D13, ADH6, COX7B2, ERBIN, ITPR3, IL9R, OR9G4

Column: can-22-0423_supplementary_table_s3_suppst3.xlsx-SUM149DR_not_parental-Canonical_Hugo_Symbol
Caption: Supplementary Table S3  Click here for additional data file
Genes (137): XPO5, TMCC2, INTS5, HEATR5B, FAM186A, ICE1, UTP14A, TJP2, C19orf33, TMPRSS11F, KIAA1614, KCNK18, KCTD17, ABITRAM, KCNH2, TMEM200C, KRTAP10-6, KIRREL2, ADGRV1, AP3B1, OR4M1, BCORL1, POLB, ZNF705A, GFRA4, BRD9, TRPC7, PRAMEF6, ZNF709, ANKS1A, VWA5B1, LTF, LAIR2, NME4, TDG, ARID1B, KRTAP1-1, ABCA10, H2AC20, MYH10, ITPR3, MDH2, TGM2, GOLGA6C, ABCA13, GYPB, HECW2, WDR19, GALNT18, BUB1, SPHKAP, GOLGA4, USP27X, TNKS2, BACE2, CARMIL2, JMJD8, WDR7, GRK1, CYP11A1, HNRNPM, PLIN5, SEMA6D, OR1L4, NUP133, CHRNA4, ABCC1, KRT20, RBM18, MYSM1, CD163L1, TMEM132B, KNTC1, TRPM2, RACK1, LILRB5, NLRX1, BAIAP3, MCAT, ANHX, MT1G, PRG4, RRP8, GJC2, ATRNL1, SET, ZNF648, NPIPB6, APMAP, IGDCC3, PRMT2IP, C11orf16, REXO1, CLNK, TNFRSF25, LY9, CYP26B1, KCND3, OR5H15, KMT2C, CCM2L, CYP2A6, PER3, SPTAN1, CEP192, TPO, CABLES1, SIRAL1, ZSWIM9, PSG4, PLEKHG7, RNF175, SCN11A, WTIP, MUC7, TNRC18, SUSD2, FER1L6, AMER1, NEU4, RCAN1, CORIN, ADCY2, DYNC1H1, ZNF534, RYR3, PTPRT, KRTAP4-5, CACNA1I, SPATA31F1, ANKLE1, PLA2R1, GCDH, WBP4, CHD9, SLC1A2, AP1G2

Column: can-22-0423_supplementary_table_s3_suppst3.xlsx-SUM149DR_not_parental-BestEffect_Hugo_Symbol
Caption: Supplementary Table S3  Click here for additional data file
Genes (163): APMAP, KRTAP1-1, LILRB5, HNRNPM, TGM2, TNKS2, CEP192, INTS5, TDG, MT1G, RAB44, RYR3, MCAT, CCM2L, H2AC20, LY9, KMT2C, PLIN5, ADCY2, GJC2, KLKB1, RRP8, GFRA4, OSGEP, MUC7, GCDH, ZNF709, KRTAP4-5, CROCC, ZNF534, RNF175, NLRX1, SPTAN1, CACNA1I, CARD8, PRMT2IP, BRD9, OR4M1, GOLGA6L2, CYP26B1, C1orf167, SUSD2, USP27X, MYH10, ABITRAM, KIRREL2, KCNH2, WBP4, LAIR2, PER3, POLB, ARID1B, NEU4, KRT20, GALNT18, REXO1, PPP1R42, CDH23, DYNC1H1, RCAN1, ZNF648, ABCA13, MUC4, OR5H15, PTPRT, CYP11A1, ADGRV1, TMEM200C, NME4, COPZ2, MYSM1, PLA2R1, VWA5B1, KRTAP10-6, ZNF705A, ANHX, KCND3, SPHKAP, WDR7, TRPM2, C19orf33, NUP133, ITPR3, ANKRD44, GOLGA6C, CYP4F2, HECW2, PRG4, TRPC7, ABCA10, TMPRSS11F, FAM186A, PSG4, ZAN, TPO, KNTC1, HEATR5B, SCN11A, AP1G2, CABLES1, CHRNA4, XPO5, RACK1, CD163L1, TNFRSF25, ICE1, UTP14A, KIAA1614, BAIAP3, ATRNL1, SIRAL1, TNRC18, SZT2, PRH1, CYP2A6, GOLGA4, ABCC1, BACE2, MDH2, CLNK, ADRA1A, CP, SBK3, KCNK18, LPA, TMEM132B, STUB1, CHD9, BUB1, RBM18, MUC16, TMCC2, PRAMEF6, SLC1A2, TJP2, C11orf16, PLEKHG7, AMER1, EMX1, KCTD17, WDR19, SGMS1, LTF, MICA, OR1L4, IGDCC3, ZSWIM9, BCORL1, MRPS35, CORIN, GYPB, ANKS1A, NPIPB6, GRK1, WTIP, ANKLE1, SUMF2, FER1L6, CARMIL2, AP3B1, SET, SEMA6D, SPATA31F1

Column: can-22-0423_supplementary_table_s3_suppst3.xlsx-FCIBC02PR_not_parental-Canonical_Hugo_Symbol
Caption: Supplementary Table S3  Click here for additional data file
Genes (47): KRTAP4-5, OGFR, TPTE2, HS6ST1, KCNJ12, TXNDC2, PRDM13, AXDND1, PITX2, UBR2, TXNDC5, NIPA1, BRSK2, PLPP4, ACSF2, PDPR, PTPN18, HTT, RFPL3, MARF1, WWOX, PSG1, AK9, CES1, MADCAM1, CIMAP1D, TNFRSF12A, EVPL, CCDC40, SAMD7, CHD4, MEGF6, SCO1, FOXI1, FAM187A, OR2T33, LAMC1, ZNF8, LINS1, SCRN3, EBPL, GOLGA6B, PPARGC1B, OR6N1, CLEC18B, AKAP3, UMOD

Column: can-22-0423_supplementary_table_s3_suppst3.xlsx-FCIBC02PR_not_parental-BestEffect_Hugo_Symbol
Caption: Supplementary Table S3  Click here for additional data file
Genes (55): LINS1, PLPP4, C10orf53, PRB4, CIMAP1D, GOLGA6B, EVPL, CES1, ANKRD26, PPARGC1B, MADCAM1, HS6ST1, AK9, RFPL3, CCDC40, MARF1, FAM187A, KCNJ12, ZAN, EBPL, SCRN3, OR4C3, TNFRSF12A, CLEC18B, ZNF8, SCO1, OR6N1, NBPF9, ITPR1, OR2T33, UMOD, MEGF6, KRTAP4-5, UBR2, BRSK2, AKAP3, CHD4, OGFR, CHAD, AXDND1, FOXI1, SAMD7, PITX2, LAMC1, PRDM13, CPAMD8, PSG1, PDPR, HTT, WWOX, TPTE2, NIPA1, TXNDC2, PTPN18, TXNDC5

Column: can-22-0423_supplementary_table_s3_suppst3.xlsx-FCIBC02DR_not_parental-Canonical_Hugo_Symbol
Caption: Supplementary Table S3  Click here for additional data file
Genes (31): CIMAP1D, CD109, MADCAM1, FOXI1, AXDND1, ZNF280D, PRAMEF11, WWOX, MEGF6, OR6N1, POTEC, LILRB5, FAM187A, SAA2, DMRT3, SCRN3, RBMXL1, EBPL, CES1, LINS1, SCO1, PDPR, SALL3, EHMT1, KRTAP4-5, SLC39A5, PTPN18, RFPL3, PLPPR3, ZNF8, TNFRSF12A

Column: can-22-0423_supplementary_table_s3_suppst3.xlsx-FCIBC02DR_not_parental-BestEffect_Hugo_Symbol
Caption: Supplementary Table S3  Click here for additional data file
Genes (35): WWOX, PDPR, POTEC, ANKRD26, NBPF10, RBMXL1, KRTAP4-5, MADCAM1, RFPL3, OR6N1, SCRN3, EMG1, DMRT3, LILRB5, FAM187A, AXDND1, LINS1, PTPN18, EBPL, CES1, SLC39A5, MEGF6, CD109, SALL3, CIMAP1D, ZNF280D, SCO1, ZAN, TNFRSF12A, PRAMEF11, ZNF8, PLPPR3, SAA2, EHMT1, FOXI1
